Source: Rummagene, which extracts columns of genes from supplementary tables. Genes are given as human symbols even where the study used another organism, and not in the table's order.

Genes (723): A1BG ABCA2 ABCA7 ABCB8 ABHD8 ACBD4 ACOX3 ACP5 ACTG2 ACY1 ADAM11 ADAMTS14 ADAMTS15 ADGRE5 ADPRHL1 ADRA1B AGPAT1 AGPAT2 AGT ALDOA ALG1 AMDHD2 ANG ANKRD13D ANKRD34A ANKRD39 ANKRD53 ANKRD9 ANTKMT ANXA11 ANXA6 AP2S1 AP5B1 AP5Z1 APBB3 APOBEC3D AQP3 ARFGAP1 ARHGDIG ARHGEF1 ARHGEF17 ARHGEF4 ASB2 ASL ASS1 ATOX1 ATP6V0B ATP6V0D1 ATP6V0E1 ATP6V1F ATP8B3 ATPAF2 B3GALT4 B3GNT8 BAD BAIAP3 BCAP31 BEST4 BIN1 BMP8A BORCS6 BRI3 BSG C11orf96 C1QTNF12 C1QTNF2 C1orf56 C2 C2CD2L C2CD4C C2orf68 CACNA2D1 CACNB1 CACNG6 CALCOCO1 CALR CAMTA2 CAPN3 CARD10 CARMIL2 CBFA2T3 CBX7 CC2D1A CCDC106 CCDC107 CCDC134 CCDC146 CCDC167 CCDC88B CCR10 CCR7 CD151 CD247 CD68 CD70 CD82 CDC42EP2 CDH15 CDK5 CDK5R2 CDKN2A CEND1 CERS1 CES4A CFAP251 CFAP77 CFP CHCHD10 CHCHD5 CHST7 CIAO1 CIAO2B CIART CIMAP3 CKLF CLCF1 CLCN2 CLCN7 CLDN5 CLPB CLSTN3 CLTB CNN1 COA1 COL18A1 COL5A3 COL9A2 COMT CORO1B CORO7 COX14 COX4I1 COX5B COX7A2 COX8A CPA2 CPNE9 CPT1C CPXM1 CRABP1 CRACR2B CRIP2 CRYBB1 CRYBG2 CSF1 CSPG4 CSRNP1 CST3 CTNS CTSA CTSD CUL7 CUTA CX3CL1 CYGB CYP27A1 DAD1 DAGLA DAGLB DBNDD1 DCST2 DDB2 DENND3 DGCR6 DGKQ DHDDS DHDH DHPS DNASE1L2 DOCK6 DPAGT1 DPM3 DQX1 DRC12 DTX1 DTX2 DUS2 DUSP26 EBP EDN2 EFNA1 EHBP1L1 EHD1 EIF4EBP1 ELF4 ELMO3 EMC10 EMC9 EPHA2 EPHB3 EPHX1 EPS8L2 ERCC2 ERP29 ESYT1 EXOC3L1 F10 F2 F8A1 FAAH FAM131C FAM174C FAM50A FBLIM1 FBLN7 FCHSD1 FGF3 FHIP2B FHOD1 FLCN FLII FMNL1 FNDC4 FOXL2 FTH1 FZR1 G6PD GAD2 GAL3ST3 GAL3ST4 GALE GALNS GANAB GET4 GIPR GLB1L GLMP GMPPB GNG3 GNL1 GPR37L1 GPX1 GPX4 GRAMD1A GRIN2C GRIN3B GSTO1 GTF3C1 GTPBP2 GUK1 GUSB GYPC H2BC11 HACL2 HCN3 HDAC10 HES2 HES4 HES7 HFE HID1 HIPK4 HK1 HM13 HSD11B1L HSD17B8 HSD3B7 HSPB8 HSPG2 HTT HYI HYOU1 ICAM3 ICOSLG IDUA IER2 IER3 IFI27 IFI27L1 IFI30 IFI35 IGFBP2 IGSF1 IGSF9B IL11RA IL17RE IL21R IL27RA INF2 INKA1 INTS1 IRAK1 IRF3 IRF9 ISG15 ISG20 ISYNA1 ITGA7 ITPRIPL2 JAG2 JDP2 JOSD2 KCNH3 KIAA1614 KIF17 KIF19 KIF1A KIFC2 KRT80 KRTCAP2 KYAT1 LAMA5 LAMB2 LAMP5 LAMTOR1 LAMTOR4 LCAT LDB3 LETMD1 LGALS3BP LHX3 LIN7B LLGL2 LMAN2 LMF2 LOXL2 LOXL4 LPCAT3 LPIN3 LRCH4 LRPAP1 LRRC24 LRRC8E LRSAM1 LSR LY6E LYPD3 LZTR1 MAL MAP3K12 MAP3K14 MAP3K6 MCOLN1 MCRIP2 MDGA1 ME3 MED15 METRN METRNL METTL27 MFSD2A MGST3 MICAL1 MICOS13 MIEN1 MINK1 MLPH MOGS MROH1 MRPL28 MRPL41 MRPL55 MRPS12 MRPS14 MSRB2 MTFP1 MTLN MUC1 MVD MXRA7 MYADM MYL4 MYL6 MYO1F MYO9B MYOM2 MYORG N4BP3 NAB2 NACAD NADSYN1 NAT14 NAT16 NBEAL2 NDUFA3 NDUFA9 NDUFAF3 NDUFS7 NDUFS8 NEDD8 NENF NEURL1 NFATC1 NFKB2 NICOL1 NINJ1 NLRC5 NLRX1 NMB NME4 NMRK2 NOP10 NOS3 NOTUM NPPB NPR2 NPW NQO1 NR1D1 NTMT1 NTN5 NTRK1 NUDT14 NUP210 NUTM2F NXPH3 NYAP1 OAZ1 ODAD1 ODAD3 OGDHL OLFML3 OPRL1 ORAI3 ORMDL2 OSBPL5 P2RX3 P2RX6 P2RY6 P3H1 P3H3 P4HTM PADI2 PARP12 PBXIP1 PCDHGC5 PCSK1N PCSK2 PCSK6 PDGFRB PDLIM1 PDLIM7 PEDS1 PEX6 PFKP PGAM1 PGGHG PHKG2 PHLDA3 PIEZO1 PIGL PIGO PIGU PIM1 PISD PITPNM2 PKD1 PLA2G3 PLEKHG3 PLEKHG4B PLEKHG5 PLEKHG6 PLEKHJ1 PLIN3 PLOD3 PLPP2 PLTP PLXNA3 PLXNB3 PLXND1 PMEL PMPCA PNKP PNMA6A POFUT2 POR PPIB PPM1M PPP1R12C PPP1R13L PPP1R14B PPP1R1A PPT2 PRADC1 PRR29 PRRT3 PSENEN PSMB10 PSMG3 PTPMT1 PTPN5 PTPRCAP PTPRN PTPRU PUSL1 PXN PYGB PYGM PYROXD2 QTGAL RAC3 RAMP1 RANGAP1 RANGRF RASIP1 RBP1 REM2 RGR RGS14 RGS6 RHBDF1 RHOG RIN1 RINL RIOX1 RIPOR1 RNASET2 RNFT2 ROMO1 ROR2 RPRM RPRML RPS10 RPS6KA1 RTKN RTN2 RUSF1 RYR1 S100A13 SAT2 SCAMP3 SCO2 SCRN2 SDC3 SDF2 SDF2L1 SDHA SECTM1 SELENOM SELENOO SELENOW SEMA4G SEPTIN4 SERF2 SERPINA1 SERPINA5 SERPINB6 SERTAD1 SERTAD3 SESN2 SFXN3 SH2D3C SH3BGRL3 SH3BP1 SHC2 SIN3B SIPA1 SIRT7 SKIC2 SLC12A4 SLC13A3 SLC14A2 SLC16A13 SLC17A7 SLC19A1 SLC22A31 SLC25A18 SLC25A20 SLC25A26 SLC25A35 SLC25A45 SLC26A11 SLC27A1 SLC27A5 SLC2A11 SLC2A6 SLC38A10 SLC3A2 SLC45A1 SLC4A2 SLC51B SLC61A1 SLC66A2 SLC67A2 SLC6A12 SLC8B1 SLC9A5 SMAGP SMCO4 SMIM12 SMIM3 SMPD1 SMPD2 SNAI3 SNCB SNPH SNX32 SOCS1 SORCS2 SPACDR SPAG8 SPATA2L SPATC1L SPEG SPHK2 SPINT1 SPSB2 SQSTM1 SREBF1 SRPX2 SSC5D SSR4 SSUH2 ST6GALNAC6 STIM1 STK10 STUB1 STX1A SULT1A1 SURF1 SYCE1L SYNE3 SYT5 SYTL1 TAFA5 TAGLN TAGLN2 TAMALIN TANGO2 TAPBP TBC1D10A TBC1D2 TBL2 TBL3 TCIRG1 TEDC1 TENT5B TGM1 TGM4 TH THBS3 THEMIS2 TLN1 TMEM109 TMEM121 TMEM130 TMEM132A TMEM134 TMEM138 TMEM147 TMEM14C TMEM160 TMEM161A TMEM163 TMEM179B TMEM208 TMEM214 TMEM219 TMEM221 TMEM225B TMEM255B TMEM256 TMEM37 TMEM52 TMEM54 TMEM63A TMEM63C TMEM92 TMIGD2 TMPRSS9 TMSB10 TNNC1 TOGARAM2 TPBGL TPCN1 TPCN2 TPM2 TPST2 TRAF1 TRAF4 TREX1 TRH TRIM21 TRIM3 TRIM62 TRIP10 TRNP1 TRPV4 TUBA1A TUBA1C TUBB2A TUBB4A TUBG1 TUBG2 TUFM TVP23A TWF2 TXNRD2 TYK2 UBB UCHL1 UNC13D UNC5A UQCC3 UQCR11 UQCRFS1 UQCRQ UROD USH1G USHBP1 VAMP8 VASN VGF VIPR1 VKORC1 VPREB3 VPS16 VSTM2L VTN WDR1 WDR45 WNK4 WNT2B WTIP YIPF1 ZBTB42 ZDHHC12 ZFAND2B ZFP36 ZNF692 ZNF703 ZNF747 ZSWIM8
Column: 13229_2023_572_MOESM6_ESM.xlsx-Rap-Insensitive_Up-Transcripts_with_activated_translation_in_TSC1-_-_vs_TSC1_that_are_not_reversed_by_rapamycin
Caption: on the translatome is only partial—likely due to rapamycin incompletely reducing phosphorylation of 4E-BPs [**6**]  Additional file 6. Differentially translated genes in TSC1−/− as compared to TSC1+/+ NPCs that are insensitive or sensitive to rapamycin treatment

Genes (12): ALDOA ATP5F1D CACNA2D1 CDK5 CLTB EMC9 HSD3B7 NTNG1 STX1A TAGLN2 TPM2 UCHL1
Column: 13229_2023_572_MOESM6_ESM.xlsx-Rap-Insensitive_Up-Unnamed_1

Genes (1055): AASDHPPT ABCA5 ABCB1 ABCB10 ABCC4 ABHD10 ABRAXAS1 ACP1 ACSL4 ACTR3B ADAM22 ADAMTS9 ADAT2 ADCY1 ADNP ADRA2C AGAP9 AHI1 AIM2 AIRIM AKAP17A AKAP7 AKIRIN1 AKR7L ALDH5A1 ALG13 ALK AMMECR1 ANK2 ANKRD13C ANKRD27 ANKRD49 ANOS1 ANP32B ANP32E AP3S1 APPL1 ARB2A ARGLU1 ARHGAP11A ARHGAP42 ARK2C ARL14EP ARL15 ARL3 ARMC1 ARMC3 ARRDC3 ASAH2B ASB3 ASF1A ASH1L ASXL2 ATAD2 ATAD2B ATAD5 ATG12 ATG14 ATM ATP11C ATP23 ATPAF1 ATXN7L3B AUH AUTS2 AZIN1 BACH1 BAG4 BAHCC1 BAZ1B BAZ2B BBIP1 BBS5 BCKDHB BCL7A BCOR BDP1 BEND3 BEND6 BEND7 BICD1 BLM BMPR1B BOC BORA BPTF BRCC3 BRD2 BROX BRWD1 BTBD3 C16orf46 C17orf75 C1D C1orf115 C2orf69 C3orf38 C3orf70 C5 C9orf85 CAMK4 CAMSAP2 CAPN7 CAPZA2 CARNMT1 CASP6 CASQ2 CBR4 CCDC112 CCDC138 CCDC14 CCDC15 CCDC181 CCDC34 CCDC91 CCNC CD101 CDC14A CDC27 CDC73 CDCA7 CDK1 CDK17 CDKL2 CDKL5 CDKN2AIP CDO1 CEBPZ CENPP CENPQ CEP128 CEP350 CEP43 CEP44 CEP63 CETN3 CFAP263 CFAP36 CFAP69 CFAP91 CFAP97 CGREF1 CHD9 CHDH CHODL CHORDC1 CHRDL1 CIBAR1 CIPC CISD1 CKAP2L CLK4 CLVS1 CMAS CNRIP1 COA6 COL4A5 COL4A6 COMMD10 COP1 COPS2 COQ7 COX11 CPE CPNE3 CRAMP1 CRBN CRCP CREB1 CSTF2T CTBP2 CTDSPL2 CTNND2 CTTNBP2 CUL4B CUL5 CWC22 CXXC4 CYB5R4 CYRIA DAB1 DBT DBX2 DCAF12 DCAF16 DCK DCTN4 DCUN1D1 DCUN1D4 DDAH1 DDX25 DDX52 DDX60 DENND5B DENND6A DEPDC4 DEPDC7 DEPTOR DGKH DGKI DHFR2 DHX40 DICER1 DIMT1 DIPK1A DKC1 DLEU7 DLG1 DMD DMRTA2 DNAAF10 DNAAF11 DNAJB4 DNAJC12 DNAJC6 DNMT3B DOCK11 DOP1A DR1 DSN1 DUS4L DUSP11 DUSP12 DUSP19 DUT DYDC2 DYNC2H1 DYNLT2B DYRK1A E2F5 E2F6 EAF1 EBF2 ECT2 EDRF1 EEF1AKMT2 EFCAB10 EFCAB11 EFR3B EGLN1 EID2B EIF3E EIF3J EIF4E3 EIF4EBP2 ELAPOR2 ELF2 EML5 ENAH ENOX1 EPB41L5 EPHA3 EPHB1 ERAP1 ERBIN ERCC6 ERCC8 ERH ERMP1 ERRFI1 ETV1 EXOC5 EXOC6 EXTL2 F3 F8 FAM120A FAM133A FAM133B FAM135A FAM13C FAM151B FAM169A FAM199X FAM221A FANCF FAT4 FBXL17 FBXL3 FBXO11 FBXO21 FBXO28 FBXO30 FBXO34 FCHO2 FCHSD2 FEM1B FGD4 FGD6 FGF13 FHIP2A FHOD3 FIGN FMN2 FMR1 FNDC3A FOXN2 FPGT FREM1 FRZB FUBP3 FZD10 G2E3 G3BP2 GAB1 GANC GAS1 GCH1 GCNA GID4 GID8 GIN1 GKAP1 GLCCI1 GLI3 GLMN GLT8D2 GMFB GNAL GNPAT GOLGA1 GOLGA6L10 GOLPH3L GOPC GORASP2 GPATCH1 GPATCH11 GPATCH2 GPATCH4 GPCPD1 GPR27 GPR85 GPRASP3 GREM2 GRIP1 GSKIP GSTCD GTF2A1 GTF2IRD2 GTF3C6 GTPBP10 GTPBP8 HACE1 HBS1L HECA HECTD1 HECW1 HERC5 HEY1 HIC2 HIPK1 HIPK2 HK2 HLTF HMGA2 HMGB2 HMGN2 HMGN5 HNRNPAB HNRNPM HNRNPUL1 HOXA5 HS2ST1 HS3ST3A1 HSH2D HSPA14 HTATSF1 HYCC1 IBTK ICE1 IDI1 IFT52 IFT54 IFT57 IFT81 IFT88 IFTAP IGDCC4 IGFBP5 IGSF11 IMMP2L ING1 INIP INTS8 IPMK IPO7 IPO8 IQCB1 ISM1 ISOC1 ITGA2 ITGA6 ITGB1BP1 ITGB3BP ITSN2 JADE3 KANSL3 KAT2B KBTBD6 KBTBD7 KCNH7 KCNIP1 KCNK10 KCNN2 KCTD3 KDM1B KDM2A KDM6A KDM7A KIAA0825 KIAA1143 KIAA1586 KICS2 KIDINS220 KIF18A KIF21A KIF3A KLF13 KLF5 KLHDC2 KLHL29 KLHL3 KLRG1 KMT2E KRABD4 KRAS KRR1 L3MBTL3 LACTB2 LARP4B LATS1 LDB2 LEMD3 LGR4 LIN28B LIN54 LIN7C LMO7 LNP1 LONRF1 LONRF2 LRCH2 LRP11 LRRC1 LRRC17 LRRC37A LRRC4 LRRC40 LRRC57 LRRCC1 LRRIQ1 LSM12 LUC7L3 LYRM1 LZTFL1 MAGI3 MAMLD1 MAN1A1 MAP2K4 MAP3K20 MAP4K5 MAP9 MAPK4 MARCHF7 MARK1 MATCAP2 MBIP MBTD1 MCEE MCTS2 MDFIC MDH1B MEAF6 MED17 MED6 METTL16 METTL21A METTL25 METTL5 MEX3B MEX3C MIB1 MICU3 MID2 MIER1 MIER3 MIMS1 MIPOL1 MIS18A MIS18BP1 MLLT3 MOB1A MOB1B MORC3 MOXD1 MPHOSPH10 MPP7 MPPED2 MRM2 MRPL32 MRPL42 MRPS18C MRS2 MSL1 MTBP MTERF2 MTHFD2L MTIF3 MTMR10 MTNAP1 MTR MTRFR MTSS1 MTTP MTUS1 MTX2 MTX3 MYBL1 MYBPC1 MYO1D NAA15 NAA16 NADK2 NAP1L5 NAV2 NAV3 NBAS NBN NCK2 NCKAP1 NCOA6 NDC80 NDUFAF4 NDUFAF6 NECTIN3 NEMP2 NEUROD1 NEUROD4 NEXN NFYB NHLRC2 NINL NIPBL NKAPD1 NPAT NPY1R NR1D2 NR6A1 NRXN1 NUDCD1 NUDT12 NUDT4 NUF2 NUP37 NUP58 OBI1 ODAD2 OPRK1 ORC3 ORC6 OSBPL1A OSBPL8 OSGEPL1 OTULIN OTULINL OTX1 OXR1 PABIR3 PAIP2 PAIP2B PAK5 PALS1 PAN3 PARP11 PARP8 PBRM1 PCDH19 PCDH9 PCDHB10 PCDHB12 PCDHB16 PCDHGA10 PCGF6 PCM1 PCMTD2 PCNP PDCD4 PDE10A PDE4B PDPK1 PEX1 PEX7 PGBD2 PGBD5 PHACTR2 PHAX PHC3 PHF12 PHF21A PHF6 PHIP PI4K2B PIAS2 PIH1D2 PIP4K2B PITPNC1 PJVK PKIB PLAG1 PLAGL2 PLCH1 PLCL2 PLPPR5 POLB POLG2 POLI POLR3G POU2F1 POU2F2 PPIL1 PPIL3 PPIL4 PPIL6 PPIP5K2 PPM1A PPP1R2 PPP2R3A PPP2R5E PPP3CA PPP4R3A PPP4R3B PPWD1 PRIM2 PRIMA1 PRIMPOL PRKAB2 PRKAR2B PRKG1 PRKX PRMT3 PRP4K PRPF40A PRRG1 PRSS35 PSMG2 PTGES3 PTGR3 PTPN12 PTPRG PTPRN2 PTPRZ1 PURB PURG PUS7L PWWP2A PYROXD1 QKI RAB10 RAB28 RAB30 RAB8A RAB8B RAD18 RAD51AP1 RAI2 RANBP6 RAP2A RAP2B RARB RASA2 RBBP8 RBM11 RBM27 RBM3 RBM39 RBPJ RCBTB1 RCOR1 REC8 REST REV3L RFX7 RFXAP RGMB RGS20 RHOBTB1 RHOBTB3 RICTOR RIOK2 RLIG1 RNF111 RNF138 RNF150 RNF168 RNF2 RNF4 RNF44 RNPC3 RO60 ROCK2 RPGR RPL22 RPL5 RPP40 RPRD1A RPS6KB1 RRAGB RRAS2 RRS1 RSL24D1 RSPH3 RSRC1 RTF1 RTL6 RUMY3 RUNDC3B S1PR1 SAMTOR SAP30 SAXO6 SCAF11 SCAF8 SCLT1 SCML2 SCP2 SCYL3 SEC24B SEH1L SELENOI SENP7 SESTD1 SETD6 SF3B6 SFMBT2 SFR1 SH3BGRL SHPRH SHROOM4 SINHCAF SIX4 SKA1 SKAP2 SLC1A2 SLC25A46 SLC25A51 SLC27A2 SLC35E2B SLC4A4 SLC7A2 SLC8A1 SLC9B2 SLCO5A1 SLF1 SLITRK1 SMAD5 SMARCAD1 SMC6 SMCHD1 SMYD2 SNAPC5 SNRNP48 SNRPD1 SNRPE SNRPF SNX10 SNX27 SOCS2 SOCS6 SOD2 SORL1 SOX5 SPAG6 SPATA13 SPATA6 SPATA7 SPEF2 SPIDR SPIN4 SPOP SPOPL SPRED1 SPRY2 SPTY2D1 SREK1 SREK1IP1 SRFBP1 SRP72 ST18 ST6GALNAC3 ST6GALNAC5 ST8SIA1 STAG2 STAMBPL1 STAU1 STEEP1 STK26 STK4 STRN STX18 STXBP3 STXBP4 STXBP5L SUCLG2 SUMO2 SUSD5 SUV39H2 TADA1 TADA2A TAF1 TAF1A TAF1B TAF4 TAF5L TAF7 TAF8 TAFA2 TANK TAOK1 TASOR TATDN1 TBC1D12 TBC1D14 TBC1D15 TBC1D32 TBC1D4 TBCA TBL1XR1 TCAIM TCEA1 TCEAL1 TCERG1 TCF3 TCF7L2 TCP10L TCTN2 TET1 TFAM TGDS THAP1 THAP2 THAP9 THSD7A THUMPD2 TIFA TIGD2 TIGD4 TIGD7 TIPIN TKTL1 TMEM150C TMEM70 TMOD2 TMPRSS5 TNFAIP8 TNPO1 TNRC6B TOP2B TPRKB TRAF3 TRDMT1 TRIM2 TRIM23 TRIM44 TRIM67 TRIM71 TRMO TRMT10A TRMT10C TRMT13 TRMT61B TRPC1 TRUB1 TSHZ1 TSLIG2 TTC32 TTC33 TTC8 TTK TTLL5 TUBE1 TUBGCP3 TULP4 TUT4 TWF1 TXNDC9 U2SURP UBA2 UBA5 UBE2K UBE2L3 UBE2V2 UBE3A UBL3 UFC1 UGDH UNC13A UNC79 UQCRB USF3 USP13 USP24 USP27X USP37 USP38 USP44 VAV3 VBP1 VEGFC VEZF1 VPS50 VSTM4 VTA1 WAPL WASHC3 WASL WDHD1 WDR17 WDR20 WDR35 WDR43 WDR82 WDR89 WNK3 WRN XPO4 XRCC4 XRN1 YAF2 YAP1 YEATS4 YTHDF3 YWHAE ZBED5 ZBED8 ZBTB10 ZBTB14 ZBTB21 ZBTB24 ZBTB26 ZBTB34 ZBTB49 ZBTB8A ZC2HC1A ZC3H15 ZC3H18 ZC3H8 ZCCHC10 ZCCHC7 ZEB1 ZEB2 ZFAND4 ZFP30 ZFP37 ZFP69 ZFPM2 ZFR ZMAT1 ZMAT2 ZMIZ1 ZMYM2 ZNF10 ZNF12 ZNF121 ZNF124 ZNF132 ZNF140 ZNF148 ZNF165 ZNF17 ZNF18 ZNF182 ZNF189 ZNF195 ZNF197 ZNF200 ZNF214 ZNF222 ZNF232 ZNF239 ZNF24 ZNF250 ZNF254 ZNF256 ZNF26 ZNF260 ZNF264 ZNF266 ZNF268 ZNF273 ZNF286A ZNF292 ZNF302 ZNF345 ZNF367 ZNF407 ZNF420 ZNF426 ZNF441 ZNF442 ZNF460 ZNF480 ZNF491 ZNF502 ZNF510 ZNF529 ZNF543 ZNF547 ZNF550 ZNF557 ZNF559 ZNF564 ZNF566 ZNF569 ZNF585B ZNF587B ZNF597 ZNF610 ZNF614 ZNF624 ZNF625 ZNF629 ZNF638 ZNF639 ZNF669 ZNF674 ZNF678 ZNF680 ZNF682 ZNF697 ZNF709 ZNF711 ZNF718 ZNF740 ZNF749 ZNF75D ZNF770 ZNF772 ZNF776 ZNF799 ZNF8 ZNF800 ZNF804A ZNF813 ZNF844 ZNF850 ZNF852 ZNF92 ZNHIT6 ZNRF2 ZRANB2 ZRANB3 ZRSR2 ZSCAN31 ZUP1 ZYG11B
Column: 13229_2023_572_MOESM6_ESM.xlsx-Rap-Insensitive_Down-Transcripts_with_suppressed_translation_in_TSC1-_-_vs_TSC1_that_iare_not_reversed_by_rapamycin

Genes (22): ABCB1 ADNP AUTS2 CRBN CYRIA DYRK1A EDIL3 GNAO1 HBS1L LMO7 NAA15 NIPBL PCDH19 PRKAR2B PTPRZ1 RAB10 TCF7L2 TRIM2 TRIM23 TWF1 VBP1 VEZF1
Column: 13229_2023_572_MOESM6_ESM.xlsx-Rap-Insensitive_Down-Unnamed_1

Genes (532): ABCD3 ABHD17B ABHD17C ABITRAM ACVR2B ADAMTS20 ADGRA3 AFG2A AGAP1 AGAP4 AGAP5 AGBL3 AGGF1 AIDA AK3 ALKBH8 ANGEL2 ANKRD36C ANKRD40 AP1AR AP1S2 AP4E1 AREL1 ARFIP1 ARHGAP5 ARHGEF12 ARID4B ARL5A ARL5B ARPP19 ASB7 ATF1 ATF2 ATG2B ATMIN ATP8A1 ATXN7 AZI2 B3GNT5 B4GALT6 BBOF1 BCL2L11 BCLAF1 BRCA2 BRINP1 BRMS1L BRPF3 BTBD1 BTBD7 C17orf58 C18orf54 C1orf174 C1orf21 C1orf52 C21orf91 C2CD5 C2orf76 C4orf46 C5orf24 CACNB4 CALN1 CASD1 CASP8AP2 CBFB CCDC117 CCDC150 CCDC18 CCDC66 CCNJ CCNT2 CCNYL1 CCP110 CCT6B CDC37L1 CDC42SE2 CDK14 CDK8 CDKN3 CEBPG CENPE CENPK CEP19 CEP192 CEP295 CEP57 CEP83 CFAP418 CHCHD7 CHIC1 CHML CILK1 CIP2A CLK1 CLMN CLTRN CLVS2 CMPK2 CMTR2 CNOT6 CNR1 COX16 CPNE4 CREBZF CRYBG3 CSNK1G3 CYP2E1 DACH1 DBF4 DCBLD1 DCLRE1A DCTN6 DDI2 DDIAS DEK DENND1B DENND5A DENR DEPDC1B DESI2 DGKB DIRAS3 DMC1 DMXL2 DNA2 DNAAF4 DNAH10 DNAJC24 DNAJC27 DPY19L3 DSCC1 DTWD2 E2F3 E2F8 EEIG2 EFCAB7 EIF1AX EIF4G2 ELAVL2 ENY2 EPHA7 EPM2AIP1 ERCC6L2 ERI2 ETAA1 ETFRF1 FAM107B FAM13B FAM156A FAM171A1 FAM204A FAM220A FAM76B FBXO45 FBXO9 FGFR1OP2 FLRT3 FNIP2 FSD1L FSIP2 GABPA GALNT1 GALNT13 GAREM1 GARRE1 GEN1 GMCL1 GNA13 GNAQ GNG2 GOLGA8B GON7 GORAB GPBP1 GPR158 GPR63 GRIK3 GTF3C4 GUF1 HAUS2 HAUS3 HAUS6 HCFC2 HDGFL3 HECTD2 HELQ HFM1 HGFAC HINT3 HIVEP2 HMGN3 HMGN4 HOMER1 HS3ST3B1 HS6ST2 ICE2 IFT80 IKZF5 IMPACT ING2 ING3 INO80D INTS6L ISCA1 ITGA9 JAK2 KBTBD8 KCNH8 KCNK2 KIAA1328 KIAA1958 KIF26B KLLN KRABD2 KRCC1 L2HGDH LAMTOR3 LATS2 LCOR LDLRAD3 LIN52 LIN9 LPAR3 LPGAT1 LRFN5 LRIF1 LRP6 LRRC4C LRRC8B LSM8 LYRM2 LYRM7 MAML3 MAP3K1 MAP3K13 MAP3K15 MAP3K2 MAP4K3 MAP7 MAPK8 MARCHF8 MBNL3 MBOAT2 MCM8 MED13 MED28 MEIG1 METAP1D MFHAS1 MGAT4A MIS12 MIX23 MMS22L MND1 MPHOSPH6 MREG MSL3 MTF1 NAA50 NAB1 NAIP NAPEPLD NCAPG NCBP2 NCOA2 NDUFA5 NEK4 NEK7 NETO2 NHS NR2C2 NREP NUDT15 NUP62CL NXT2 OIP5 ONECUT1 OTUD4 P2RY1 PACRGL PAK3 PALM2AKAP2 PAPOLA PAPOLG PAXBP1 PCDH11X PCMTD1 PDCD5 PDE3B PDIK1L PERP PET117 PIERCE2 PIGW PIK3CA PIK3R1 PIP4K2A PLAGL1 PLEKHA1 PLEKHA3 PLK4 PLPPR4 PMAIP1 PMS2 PNRC2 POLE3 POLR2K POLR3F POU4F1 PPP4R2 PPTC7 PRDM5 PRKCQ PRKD3 PRMT9 PRPF39 PSD3 PTER PTP4A1 PTP4A2 PTPN13 PTPN21 PTPN4 PTPRA PYGO1 QSER1 RAB22A RAB33B RAB39A RAB3IP RAP2C RASA1 RASGEF1B RBBP9 RC3H1 RCBTB2 RCHY1 RCN2 RESF1 REV1 RFC1 RFK RFX3 RIF1 RIMOC1 RMI1 RNASEH2B RNF144A RNF144B RNF32 ROR1 RPL36A RPS6KA5 RUMY1 RUMY2 RUMY4 RWDD4 RYBP SAMD5 SASS6 SATB2 SCART1 SCN8A SCOC SENP6 SH3D19 SH3RF1 SH3YL1 SHLD2 SKA2 SLC16A9 SLC1A1 SLC30A9 SLC35D1 SLC44A5 SMIM13 SMIM15 SMURF2 SOBP SOS1 SP3 SP4 SPAST SPIN1 SPIN3 SPMIP4 SPRED2 SRP9 STOX1 STYX SUMO1 SUZ12 SYDE2 TAF4B TASP1 TBCEL TBPL1 TET2 TEX9 TFDP1 TGFB3 THAP10 THAP12 THAP5 TIA1 TLK1 TMEM123 TMEM17 TMEM170B TMEM178B TMEM182 TMEM47 TMEM74 TMOD4 TNKS TOGARAM1 TPK1 TRAK1 TRIQK TRMT1L TRMT9B TSPAN12 TSPAN13 TSTD2 TTC21B UBE2B UBN2 UBP1 UBTD2 UBXN2A UBXN2B UHMK1 ULK2 USP1 USP12 USP16 USP25 USP33 USP46 USP49 VPS13A WDR19 WDR5B WSB1 YAE1 YOD1 YPEL2 YTHDC2 ZBED4 ZBED8L ZBTB11 ZBTB18 ZBTB33 ZBTB41 ZBTB6 ZDHHC17 ZFAND1 ZFP91 ZFX ZGRF1 ZHX1 ZMYM4 ZMYND11 ZNF100 ZNF107 ZNF112 ZNF138 ZNF141 ZNF146 ZNF180 ZNF181 ZNF184 ZNF19 ZNF211 ZNF236 ZNF275 ZNF283 ZNF284 ZNF300 ZNF326 ZNF329 ZNF331 ZNF334 ZNF33A ZNF343 ZNF43 ZNF432 ZNF440 ZNF449 ZNF45 ZNF470 ZNF471 ZNF493 ZNF501 ZNF507 ZNF514 ZNF518A ZNF519 ZNF521 ZNF546 ZNF549 ZNF551 ZNF555 ZNF565 ZNF567 ZNF594 ZNF620 ZNF644 ZNF652 ZNF658 ZNF660 ZNF664 ZNF675 ZNF695 ZNF701 ZNF704 ZNF714 ZNF724 ZNF730 ZNF737 ZNF75A ZNF765 ZNF780B ZNF782 ZNF808 ZNF816 ZNF823 ZNF84 ZNF85 ZNF888 ZSCAN12 ZSCAN23 ZZZ3
Column: 13229_2023_572_MOESM6_ESM.xlsx-Rap-Sensitive_Up-Transcripts_with_activated_translation_in_TSC1-_-_vs_TSC1_that_are_reversed_by_rapamycin

Genes (34): ABCD3 ATP8A1 B3GNT5 CCNT2 CILK1 CIP2A CNOT6 DDI2 DMXL2 DNAAF4 EPM2AIP1 GPBP1 HIVEP2 HOMER1 HS6ST2 ING2 LATS2 MED13 METAP1D PIK3R1 PLAGL1 PPP4R2 PRDM5 PSD3 PTP4A2 RASGEF1B RFX3 RUMY2 SPAST THAP10 UBTD2 ZDHHC17 ZFX ZNF43
Column: 13229_2023_572_MOESM6_ESM.xlsx-Rap-Sensitive_Up-Unnamed_1

Genes (124): ACHE ADGRA2 AGAP2 ALDH1L1 AMBP AMN APLNR APOE ARRDC2 ARSA ATP2A3 BGN BIK CAVIN1 CCDC183 CCDC61 CCM2L CDC42BPG CDK18 CHAC1 CIMAP1D CLDN4 CLIP2 CLU COL6A2 DACT2 DDIT4 DEPP1 DHRS1 EEF1A2 EHD2 ENO2 EPN3 EPS8L1 F12 FERMT3 FLNC FLYWCH1 FN3K FNDC11 FUT5 GBGT1 GDF15 GNB1L GPRC5C GRIN2D GSN GTF2H4 HAGHL HELZ2 HLA-B HLA-C HLA-E HMGCL ICAM5 IER5L IFITM1 IGFBP6 IL4I1 JAK3 JUNB KCNN4 KNDC1 KRT8 LGR6 LMF1 LMTK3 LRRC32 MELTF MICALL2 MICB MMP23B MXRA8 MYRF NIBAN2 NNMT NTSR1 NYNRIN PAOX PDE4A PDLIM4 PGAM2 PHYHIP PIK3IP1 PLA2G4C PLAUR PLEKHH3 PPP1R3G PRPH PSPN RAB20 RAB3A RELB SBK2 SCARF1 SCN4A SEC14L2 SFN SHFL SHISA8 SLC25A6 SLC2A4 SLC4A11 SLC67A1 SMTN SNCG SPAG4 SSTR3 STAP2 TCF15 TFEB TGM2 TIE1 TLR9 TMC6 TMEM102 TMEM253 TNNI1 TRADD TRPM4 TSSK3 VASP VSIR XYLT2
Column: 13229_2023_572_MOESM6_ESM.xlsx-Rap-Sensitive_Down-Transcripts_with_suppressed_translation_in_TSC1-_-_vs_TSC1_that_are_reversed_by_rapamycin

Genes (15): ACHE AGAP2 APOE CLIP2 ENO2 F12 GRIN2D HLA-B HLA-C MICB PDLIM4 PLAUR PRPH RAB3A SNCG
Column: 13229_2023_572_MOESM6_ESM.xlsx-Rap-Sensitive_Down-Unnamed_1

Genes (6): ADNP AUTS2 NIPBL PCDH19 TPM2 UCHL1
Column: 13229_2023_572_MOESM7_ESM.xlsx-Sheet2-Gene_Symbol
Caption: inhibitors, which suppresses phosphorylation of 4E-BP1 to a greater extent, has recently been developed [1**7**]  Additional file 7. Differentially translated genes in TSC1−/− as compared to TSC1+/+ NPCs related to ASD, NDD and synaptic activity that are sensitive to RMC-6272 but not rapamycin treatment

Genes (143): ABCB1 ACACA ACAT1 ACLY ACO2 AK1 AKR1A1 ALDOA ALDOC AMPH AP1B1 AP2A2 ATP1A1 ATP1A2 ATP1A3 ATP1B1 ATP2B1 ATP2B4 ATP5F1A ATP5F1B ATP5F1C ATP6V0A1 BASP1 BIN1 C1QBP CALM1 CAMK2A CAMK2B CAMK2D CAMK2G CFL1 CKB CKMT1B CLTB CLTC CNP CRMP1 DLAT DLG2 DLG4 DLGAP1 DLST DNM1 DNM2 DNM3 DPYSL2 DPYSL4 DPYSL5 ENO1 ENO2 ENO3 GAP43 GAPDH GDI1 GLUL GMFB GNAO1 GNB1 GNB2 GOT2 HK1 HSD17B10 HSP90AB1 HSPA5 HSPA9 HSPD1 IDH3A IDH3G LDHA LDHB MAOA MAP1B MAPT MBP MDH2 MIF MYH10 NAPA NCAM1 NCKAP1 NDUFV2 NEGR1 NME2 NPTX1 OPCML PACSIN1 PDHA1 PDHB PFKL PFKM PFKP PGAM1 PRDX2 PRDX6 PYGB RAB10 RAB2A RAB3A RIMS2 RPS19 RTN1 S100B SEPTIN7 SFXN1 SLC1A2 SLC25A3 SLC25A4 SLC25A5 SNAP25 SNAP91 SNCA SOD2 STX12 STX1A STX1B STX7 SUCLG1 SV2A SYN1 SYN2 SYNGAP1 SYNJ1 SYP SYT1 SYT2 SYT5 SYT7 TAGLN3 THY1 TJP2 TKT TMOD2 TPI1 TPM2 TPT1 TUBA1A UCHL1 UQCRC2 VCP VDAC1 VDAC2 VDAC3 YWHAB
Column: 13229_2023_572_MOESM5_ESM.xlsx-Table_S4A_Synaptic_Genes-Unnamed_0
Caption: further explore similarities between the two datasets, we assessed whether synaptic genes (Additional file **5**)  Additional file 5. Gene expression data for genes in synaptic- and eIF4E-signatures

Genes (1182): A1BG AAAS AAMP ABCF2 ABI2 ABT1 ACAT2 ACD ACOT7 ACP1 ACTR1A ACTR1B ACTR3B ACY1 ACYP1 ACYP2 ADA ADI1 ADIPOR1 AGPS AHCY AHSA1 AIP AK1 AK2 AKR1A1 AKR7A2 AKT1 ALDH1B1 ALDOA ALDOC ALKBH2 ALKBH3 ALKBH4 ALKBH5 AMZ2 ANAPC11 ANAPC2 ANAPC5 ANKHD1 ANKRD13B ANTXR1 ANXA6 AP1M1 AP2M1 AP2S1 APCDD1 APEH APEX1 APEX2 APRT ARAF ARF3 ARF4 ARF5 ARFGAP1 ARFIP2 ARFRP1 ARHGDIA ARHGDIB ARHGEF18 ARIH1 ARIH2 ARL2 ARL2BP ARL6IP4 ARMC6 ARMCX3 ARPC1A ARPC1B ARPC4 ARPC5 ARPC5L ARRDC1 ARRDC2 ARTN ASB1 ASB6 ASCC2 ASL ASPHD1 ATF1 ATG12 ATG4B ATG4D ATOX1 ATP5F1D ATP5MC1 ATP5MC3 ATP5MF ATP5MJ ATP6V0C ATP6V1B2 ATP6V1E1 ATP6V1F ATRN AURKAIP1 AVEN B3GALT4 BAD BAK1 BAMBI BANF1 BAP1 BBC3 BBLN BCAS4 BCAT2 BCKDK BCL2L1 BCL2L12 BCL7B BCL7C BCS1L BDH1 BECN1 BET1 BET1L BEX2 BGLAP BIK BLOC1S1 BLOC1S2 BLVRB BMAL2 BNIP3 BOLA1 BOLA3 BORCS5 BPGM BRI3 BRMS1 BTBD6 BUD31 BYSL C11orf24 C12orf43 C12orf57 C19orf12 C19orf25 C1QBP C1orf122 C1orf50 C1orf56 C6orf136 C8orf33 C9orf78 CA2 CALM3 CAPG CAPNS1 CAPS CAPZB CARHSP1 CARM1 CAVIN1 CBS CBX5 CCDC43 CCDC8 CCHCR1 CCM2 CCNI CD2BP2 CD99L2 CDC25B CDC34 CDC37 CDC37L1 CDC42 CDC42EP1 CDC42EP5 CDCA4 CDH4 CDK2 CDK2AP2 CDK4 CDK5R1 CDK5RAP3 CDKN1A CDKN2A CDR2L CDT1 CENATAC CFL1 CHCHD1 CHCHD3 CHCHD4 CHCHD5 CHCHD6 CHCHD7 CHIC2 CHMP2A CHMP4A CHMP7 CHST11 CHST2 CHTF18 CIAO2B CIAPIN1 CIB1 CIB2 CKS2 CLCF1 CLIC1 CLN8 CLPP CLTA CLTB CMTM7 CNN2 CNN3 CNOT7 CNOT9 COASY COG4 COL5A2 COMMD5 COMMD6 COMTD1 COPE COPS2 COPS6 COPS7A COPS7B COPZ1 COQ9 CORO1A CORO1B COTL1 COX17 COX5B COX6B1 COX7A2 COX7A2L COX8A CPSF4 CRADD CREB3 CREM CRIP2 CRIPT CRLS1 CRYL1 CSNK1D CSNK1G2 CSNK2A1 CSNK2B CSRP1 CSRP2 CTBP1 CTDSP2 CTTN CUEDC2 CUTA CUTC CXXC1 CXXC5 CYB5A CYB5B CYB5R2 CYC1 CYFIP2 CYGB CYRIA CYYR1 DAD1 DALRD3 DAP DAXX DBI DBNDD2 DBP DCPS DCTD DCTN2 DCTN5 DCUN1D3 DCUN1D5 DDA1 DDAH2 DDIT3 DDT DDX41 DDX56 DEAF1 DECR2 DEDD DEDD2 DELE1 DENND1A DENND2B DEPP1 DEXI DFFA DGAT1 DGKZ DGUOK DHODH DHPS DNAJB2 DNAJB6 DNAJC8 DNASE1L1 DNPEP DNTTIP1 DPF2 DPM2 DPP7 DR1 DRAP1 DRG1 DRG2 DSTN DUS3L DUSP14 DVL3 DYNLL2 DYRK3 EBP EDF1 EFHD2 EHD3 EI24 EIF2B2 EIF2B4 EIF4E2 EIF4EBP1 EIF5A EIPR1 ELF4 ELOB ELOC ELOF1 EMD EMG1 EMP2 ENSA ENTPD6 ENTR1 EPHB2 ERAL1 ERCC1 ERG28 ESRRA ESS2 ETHE1 ETV5 EXOSC1 EXOSC3 EXOSC4 EXOSC5 EXOSC7 FADS2 FAH FAHD2A FAM174C FAM32A FAM50A FAM89B FASTK FBL FBLIM1 FBXL16 FBXO2 FBXO22 FBXO25 FBXO42 FBXW2 FBXW5 FDFT1 FDPS FEZ1 FGD1 FGFR2 FHL1 FHL3 FIBP FIS1 FKBP11 FKBP1A FKBP1B FKBP7 FKBP8 FKBPL FLAD1 FLII FLRT3 FLYWCH1 FNDC4 FOSL1 FOXRED1 FRAT2 FTSJ1 FUNDC1 FUNDC2 GABARAP GABPB2 GADD45GIP1 GAL GALE GALT GAMT GBA2 GCAT GCDH GDF15 GDI1 GDPD5 GEMIN7 GET3 GFER GFUS GIPC1 GIT1 GLIPR1 GLO1 GMDS GMPPA GMPPB GNA11 GNAI2 GNAL GNB1 GNB1L GNB2 GNPNAT1 GOLPH3 GORASP1 GOSR2 GOT1 GOT2 GPI GPS1 GPS2 GPT2 GPX3 GRB2 GRPEL1 GRWD1 GSTM3 GSTZ1 GTF2H4 GTF2H5 GTF3C5 GTPBP6 GUK1 H1-2 H2BC12 H2BC21 H2BC5 HARS1 HARS2 HAX1 HCCS HDGF HDGFL3 HDHD3 HDHD5 HEBP1 HIF1AN HIGD2A HINT1 HMOX1 HMOX2 HOMER3 HPCAL1 HPS1 HRAS HS1BP3 HSD17B1 HSD17B8 HSF2BP HSPB8 HTRA2 HYI ICAM3 ID1 ID3 IDH2 IDH3B IDH3G IDS IFRD2 IFT20 IGFBP4 IL13RA1 ILF2 IMMP2L IMP4 IMPACT ING4 INPP1 INPPL1 INSIG1 INTS11 IPO13 IQCB1 ISG20L2 ISOC2 ITFG2 ITGAE ITGB1BP1 ITPA JOSD1 JOSD2 JPT1 KCNG1 KCNJ2 KCTD11 KCTD2 KIAA0513 KIF1C KIF22 KIF3C KLHL13 KRT18 LAPTM5 LARP6 LBH LCMT1 LEMD1 LETM2 LIMK2 LITAF LMNB2 LPXN LRRC23 LRRC28 LRRC59 LSM1 LSM10 LSM2 LSM4 LSM5 LSM6 LSM7 LTAP1 LTBP2 LYPLA2 LYSMD1 LZTR1 MACROH2A1 MACROH2A2 MAD2L2 MAF1 MANBAL MAP2 MAP2K1 MAP2K2 MAP2K3 MAP2K4 MAP3K9 MAPKAP1 MAPKAPK3 MARCKSL1 MARK4 MBD3 MBD6 MCAM MCOLN1 MCRS1 MCTS1 MDFI MDH2 MEA1 MECR MED11 MED28 MED8 MELTF MEST METTL6 MICA MID1IP1 MIF4GD MKKS MKNK1 MLF2 MLX MMP14 MOCS2 MON1B MPG MPI MPST MPV17 MRPL11 MRPL12 MRPL14 MRPL18 MRPL2 MRPL21 MRPL23 MRPL24 MRPL27 MRPL28 MRPL30 MRPL34 MRPL37 MRPL4 MRPL41 MRPL43 MRPL51 MRPL52 MRPL53 MRPL54 MRPL55 MRPS11 MRPS12 MRPS14 MRPS15 MRPS16 MRPS17 MRPS18A MRPS2 MRPS21 MRPS23 MRPS26 MRPS33 MRPS34 MRPS7 MRRF MSRB3 MSTO1 MT1X MTCH1 MTFR1 MTG1 MTHFD2 MTX2 MUTYH MXRA7 MYG1 MYL5 MYL6 MYL6B NADK NANS NARF NARS2 NAXE NCK2 NCKIPSD NDUFA1 NDUFA11 NDUFA13 NDUFA2 NDUFA3 NDUFA6 NDUFA7 NDUFA8 NDUFAF1 NDUFB1 NDUFB10 NDUFB2 NDUFB7 NDUFS6 NDUFS7 NDUFS8 NDUFV3 NEDD8 NEK6 NET1 NETO2 NFKBIE NGRN NIT1 NKIRAS2 NME1 NME1-NME2 NME2 NME4 NMNAT1 NMNAT2 NOL3 NOPCHAP1 NOSIP NPM3 NQO1 NR1H2 NR1H3 NRAS NRBP1 NRF1 NRG1 NSFL1C NSMCE1 NT5DC2 NT5DC3 NUBP1 NUBP2 NUDC NUDCD2 NUDT16L1 NUDT21 NUDT22 NUDT3 NXT1 OAF OAZ2 ODF2 OGFRL1 OGG1 OPA3 ORMDL2 OSBPL10 OSGEP OSR2 OSTF1 OTUB1 PA2G4 PABPN1 PACSIN2 PACSIN3 PAFAH1B3 PAFAH2 PAIP2 PAK6 PARL PARP6 PAWR PC PCBD1 PCBP1 PCBP4 PCGF1 PCMTD2 PCNA PCYT1A PCYT2 PDCD2 PDLIM2 PDLIM4 PDLIM7 PDXP PDZD11 PEA15 PELI3 PELO PEMT PER1 PEX19 PFDN2 PFDN5 PFN1 PFN2 PGF PGLS PGM3 PHAF1 PHB1 PHB2 PHC2 PHF19 PHF5A PHLDA1 PHPT1 PIN1 PINK1 PINX1 PIP4P1 PKIG PLAT PLEKHF1 PMF1 PMM2 PNKP PNPLA4 POLD1 POLD2 POLD4 POLDIP2 POLE3 POLE4 POLR1C POLR1F POLR1G POLR1H POLR2D POLR2F POLR2H POLR2I POLR2J POLR2K POLR2L POLR3D POLR3E POLR3K POMZP3 POP4 POP5 POP7 PPARD PPCDC PPCS PPIE PPIH PPM1F PPM1G PPP1CA PPP1R11 PPP1R12C PPP1R16A PPP1R7 PPP2R1A PPP2R2B PPP4C PPT2 PQBP1 PRAF2 PRCC PRDX1 PRDX5 PREB PRKAB1 PRKAG1 PRKX PRMT1 PRMT2 PRMT8 PRPS1 PRPSAP2 PRR13 PRSS12 PSMB2 PSMB3 PSMB5 PSMB6 PSMB7 PSMC3 PSMC4 PSMC5 PSMD13 PSMD2 PSMD3 PSME3 PSMF1 PTGES2 PTGES3 PTOV1 PTRH1 PUSL1 PYM1 QDPR RAB1B RAB32 RAB34 RAB4A RAB5B RAB5C RAB5IF RABAC1 RABEPK RAD23A RALY RANBP1 RAP1A RAVER1 RBBP4 RBM10 RBM15B RBM3 RBM8A RBPMS RBX1 RCC1L RER1 REXO4 RFC2 RFXANK RGS19 RGS3 RHBDF2 RHEB RHOA RHOC RHOF RHOG RIC8A RING1 RIT1 RMND5B RNASEH1 RNASEH2A RNF10 RNF113A RNF14 RNF34 RNF41 RNF44 RNF5 RNF7 RNPS1 ROBO3 RPL26L1 RPL36 RPL36A RPL8 RPLP1 RPP14 RPS11 RPS19BP1 RPS5 RPS6KA1 RPS6KA2 RPS6KA4 RPUSD3 RRAD RRAS RRBP1 RTL6 RUNDC1 RUVBL2 RXRA S100A10 S100A13 S100A16 S100A4 SAC3D1 SAE1 SAMD1 SART1 SCAND1 SCMH1 SCNM1 SCRN2 SDF2 SEC14L2 SEC61B SEC61G SELENOT SELENOW SENP2 SENP3 SERF2 SERPINB8 SERTAD1 SESN2 SF3B5 SFXN1 SFXN2 SH3BGRL3 SHARPIN SIAH2 SINHCAF SIRPA SIRT2 SIRT5 SIRT7 SKP2 SLC16A2 SLC25A1 SLC25A11 SLC25A19 SLC27A5 SLC2A4RG SLC35A4 SLC35F3 SLC37A4 SLC39A4 SLC40A1 SLC41A1 SLC41A3 SLC7A6OS SMAD3 SMAD7 SMARCB1 SMUG1 SMURF1 SMYD5 SNCA SNF8 SNPH SNRPA SNRPB SNRPD2 SNRPD3 SNRPF SNRPN SNX11 SNX12 SNX17 SNX5 SPACA9 SPAG7 SPCS1 SPHK1 SPMIP8 SPRING1 SPSB1 SPSB2 SRM SRXN1 SSBP3 SSBP4 SSNA1 SSU72 ST6GALNAC5 STARD10 STK25 STK35 STN1 STX10 STX6 STYXL1 SULT1A1 SUMO3 SUPT4H1 SURF1 SURF2 TAF10 TAF11 TAF12 TAF5L TAGLN TAGLN2 TALDO1 TARBP2 TBC1D22A TBC1D7 TBPL1 TCEA2 TCEAL3 TCEAL8 TCF3 TCF7L1 TCP11L1 TENT5B TFPI TFPT THOC5 TIMELESS TIMM10 TIMM13 TIMM17B TIMM22 TIMM23 TIMM50 TIMM8B TIMP3 TLCD5 TLNRD1 TMED3 TMEM106C TMEM11 TMEM134 TMEM141 TMEM18 TMEM42 TMEM54 TMSB10 TNFAIP1 TNFAIP2 TNFRSF14 TNNT1 TOMM22 TOMM34 TOMM40 TP53RK TPD52 TPD52L2 TPI1 TPM1 TPM2 TPM4 TPST1 TPST2 TRAF3IP2 TRAF7 TRAPPC1 TRAPPC3 TRAPPC6A TRIAP1 TRIM26 TRIM41 TRIP6 TRIR TRPT1 TSEN54 TSLIG1 TSPAN4 TSSC4 TST TTLL12 TUBB TUFM TUSC2 TXN TXN2 TXNL4B UAP1L1 UBE2A UBE2D4 UBE2E2 UBE2M UBL5 UBOX5 UBQLN1 UBTD1 UCK1 UCKL1 UFC1 UNC13B UPP1 UQCRH UQCRQ UROS USP21 USP46 UXT VAMP3 VAMP4 VAMP8 VDAC1 VDAC2 VPS25 VPS26B VPS28 VPS72 VRK3 VTI1B WDR13 WDR18 WDR4 WDR46 WDR5 WDR54 WDR76 WDR77 WHR1 WIPI1 YARS1 YBX1 YEATS4 YIF1A YIF1B YIPF1 YIPF2 YIPF3 YKT6 YTHDF1 ZBED4 ZBTB9 ZCCHC17 ZCCHC3 ZDHHC16 ZDHHC18 ZDHHC3 ZFAND2B ZFAND3 ZFPM1 ZFTRAF1 ZFYVE1 ZGPAT ZMYND19 ZNF133 ZNF16 ZNF212 ZNF213 ZNF232 ZNF3 ZNF32 ZNF35 ZNF384 ZNF394 ZNF410 ZNF488 ZNF513 ZNF526 ZNF582 ZNF593 ZNF688 ZNF691 ZNF746 ZNF747 ZNHIT1 ZNRD2 ZP3 ZXDA ZXDC ZYX
Column: 13229_2023_572_MOESM5_ESM.xlsx-Table_S4B_High_eIF4E_Sens_Tr-Unnamed_0
Caption: further explore similarities between the two datasets, we assessed whether synaptic genes (Additional file **5**)  Additional file 5. Gene expression data for genes in synaptic- and eIF4E-signatures

Genes (11): ACTB ALDOA CCM2L ENO2 HPRT1 ICAM5 NOXA1 PGAM2 PGK1 SFN TNNI1
Column: 13229_2023_572_MOESM3_ESM.xlsx-Sheet1-Human_gene
Caption: CFX96 PCR system (Bio-Rad Hercules, CA). Primers for RT-qPCR are detailed in Additional file **3**  Additional file 3. Human RT-qPCR primers used in this study

Paper: PMC10601155
